Gene lists read by software from the paper's tables and supplementary files (Rummagene). Names were converted to human gene symbols, whatever the organism studied; row order is not kept.

Genes (28): APOE, TGFB1, ADAMTS5, THBS2, TGFB3, MMP3, POLR2A, SERPINF1, TGFBR2, SPARC, VIM, TNC, SDC2, ADAMTS1, TGFBR3, TGFB2, FN1, MMP14, FGF2, TGFBI, THBS1, APOA1, FGFR1, SDC4, TGFBR1, TIMP3, SPP1, COL6A1
Column: mv-v17-903.nxml--Unnamed_0
Caption: fellow untreated control eyes, are summarized in Figure 2 and the left side of **Table 3**  Significant mRNA level (fold) differencesSignaling pathwaysTGFB1TGFB2TGFB3TGFBR1TGFBR2TGFBR3FGF2FGFR1APOEAPOA1Matricellular proteinsTHBS1THBS2TNCSPARCSPP1MPs/TIMPsMMP3MMP14ADAMTS1ADAMTS5TIMP3Cell adhesion/otherSDC2SDC4VIMCOL6A1FN1PEDFTGFBI

Genes (7): TGFB2, TGFBI, TIMP3, TGFBR3, THBS1, MMP14, GAPDH
Column: mv-v17-903.nxml--Protein

Genes (6): THBS1, TGFB2, TIMP3, MMP14, TGFB1, TGFBR3
Column: mv-v17-903.nxml--Gene

Paper: PMC3084222
